Paper: PMC7679411
Gene lists read by software from the paper's tables and supplementary files (Rummagene). Names were converted to human gene symbols, whatever the organism studied; row order is not kept.

Column: 41467_2020_19593_MOESM4_ESM.xlsx-Fig_5c-Genes_to_which_NRF2_peak_is_assigned
Genes (94): EPHX1 AKR1B10 MAFG CYP4F3 DGKG TDP2 MGST1 HMOX1 TRIM16 AKR1C3 PIM3 LBR GSR DUSP5 HJURP FAM20B SLC6A6 ZNF746 TALDO1 HPDL FTL ME1 PRDX1 SFN LDLRAD3 TMOD3 UCHL1 C1S SLC3A2 NAMPT GAN TXNRD1 GPI ZC3H12A C5AR1 UGDH TKT AIFM2 BEND6 G6PD MAP1B FTH1 PTGR1 HECW1 LRP8 HMGA1 MEGF9 CYP4F11 FECH L3HYPDH SRXN1 GPC1 NQO2 MAP2 PGD NOTCH3 AKR1C2 SQSTM1 CEP20 LARP1 GCLC OSGIN1 RAB5IF PSMD11 NEIL3 GCLM CEBPB FBXO30 B4GALT5 NR0B1 PIR F2RL2 NRG4 AKR1C1 AGFG1 NQO1 SPSB1 NEDD4 SSH1 CABYR ABHD4 KEAP1 CBR1 GLA NLN JAKMIP3 CCND3 TXN ALDH3A1 PFN2 EPB41 SLC7A11 HGD GSTP1
